Paper: PMC11832861
Gene lists read by software from the paper's tables and supplementary files (Rummagene). Names were converted to human gene symbols, whatever the organism studied; row order is not kept.

Column: 40635_2025_Article_730.nxml-Table_2-GENES_PROTEIN; 40635_2025_Article_730.nxml-Table_3-GENES_PROTEIN; 40635_2025_Article_730.nxml-Table_4-Unnamed_0; 40635_2025_Article_730.nxml-Table_5-Unnamed_0
Genes (8): RORA, PER1, CRY2, CRY1, BMAL1, CLOCK, PER2, NR1D1

Column: 40635_2025_730_MOESM1_ESM.docx-1-Gene_Name
Genes (9): BMAL1, ACTB, RORA, PER2, CRY2, CRY1, CLOCK, PER1, NR1D1
